Paper: PMC8864012
Source: Rummagene, which extracts columns of genes from supplementary tables. Genes are given as human symbols even where the study used another organism, and not in the table's order.

Column: 41392_2022_872_MOESM1_ESM.docx-3-Gene
Caption: treated with ACM for 24 h and 48 h (P < 0.05) (Supplementary Fig. **S1a, b**)  Supplementary Materials
Genes (8): ACTB, CD86, CXCL8, IL1B, IL1R1, IL32, IL6, MRC1
